Paper: PMC9816926
Source: Rummagene, which extracts columns of genes from supplementary tables. Genes are given as human symbols even where the study used another organism, and not in the table's order.

Column: CPR-56-e13342-s001.docx-0-Gene_name
Caption: and with the Helsinki Declaration. The source of all samples is recorded in Table **S3**  Appendix S1. Supporting Information  Click here for additional data file
Genes (37): BCL2L11 BDNF CCNE2 CHRM2 COL4A5 COMP CSF1 EREG F2R FGF18 FGF2 FGF5 FGF7 FGF9 FGFR2 FLT1 GHR IL7R ITGA2 ITGA3 KIT KITLG LAMA1 LAMA5 LAMC2 NGF NR4A1 NTRK2 PIK3R1 PPP2R2B PRKAA2 RELN SPP1 TGFA THBS3 TLR4 TNXB
